Paper: PMC12134379
Gene lists read by software from the paper's tables and supplementary files (Rummagene). Names were converted to human gene symbols, whatever the organism studied; row order is not kept.

Column: 41598_2025_Article_2508.nxml-Table_2-Gene
Genes (5): PPBP CCL13 CXCR1 MMP9 CCR3
